Paper: PMC8233376 (part 1 of 2)
Gene lists read by software from the paper's tables and supplementary files (Rummagene). Names were converted to human gene symbols, whatever the organism studied; row order is not kept.

Column: 41467_2021_24243_MOESM11_ESM.xlsx-Fig1i_NeuN-Expression_levels_for_FIRE-associated_genes_NeuN
Genes (35): SH3GL2, KALRN, GABBR2, CACNA2D3, CHL1, STRBP, MAP2, CADPS, MSRA, RGS4, RASAL2, PHACTR1, MICAL2, NUDCD3, SLC6A7, SYN2, ATP2B2, MTUS2, EHMT1, DCLK1, CHRM3, ITPR1, FRMD4A, TMEM71, RGS7, FGF14, WDR64, SYT1, RCVRN, KCNC1, AMPH, ANKS1B, GAS7, FRY, PRMT8

Column: 41467_2021_24243_MOESM11_ESM.xlsx-Fig1i_NeuN-Expression_levels_for_FIRE-associated_genes_NeuN-
Genes (45): PIP4K2A, DOCK10, NFIA, FGFR2, PLAAT2, ENPP2, IQCK, DTHD1, MITF, ELMO1, PPP1R36, FCHSD2, EGLN3, PTN, HTRA1, WDR20, PACRG, RECQL5, SAP30BP, ZBTB20, ALCAM, ERBIN, ZNF608, ZFHX4, KIF6, QKI, CLMN, SGK1, ARID1A, PHLPP1, LPAR1, DGKI, SH3BP4, ENOX1, SRRM1, DICER1, PLCL1, SEMA6A, OLIG1, RCN2, ASB4, CHD7, RNF220, HSPA2, NCKAP5

Column: 41467_2021_24243_MOESM11_ESM.xlsx-FigS4_NeuN-Expression_levels_for_supe-FIRE-associated_genes_NeuN
Genes (361): RNF14, PSMB2, AUTS2, CSGALNACT1, STXBP5L, DPP4, KCNA3, NBEA, LRRN2, GNPDA1, ZNF366, RAPGEF5, MED27, DRC3, PPFIA4, DAAM1, PRKCB, RPS14, DENND1A, DNASE2B, SMARCAL1, ATL1, FGF1, MOB3B, CACNA2D1, MAST4, FZD6, CELF2, IGF1R, SND1, PCDH12, CHIT1, AMPH, FXYD2, ARHGAP26, CD72, MAPK6, CNTN1, KISS1, SAV1, CACNA2D3, MFSD6, PPM1H, CAMK2A, TNIK, ETV6, PLCB1, ZNF397, HINT2, JMJD1C, GFOD1, FGF14, NCALD, RGS6, OLFM3, CYSTM1, SORT1, DGKB, RNF19A, VILL, OXR1, AMFR, UNC80, LYSMD2, BTBD10, MYCBP2, CHSY3, MICAL3, BMAL1, KCNJ3, ZFPM2, NAB1, METTL24, MRPL37, PCDH1, PAM, SYT1, ROPN1, PRKCE, GNAO1, RIMS2, MAGI2, NPR2, MYBPH, GLS, NRG2, DLG2, NRCAM, WSCD2, JAZF1, KCNC1, AFF3, SLIT1, MRTFB, CD74, KIAA0319L, MSRA, KCNA2, DELE1, TJP1, HIVEP3, CD47, TAX1BP1, NIN, PURA, SYT16, SIK2, AKT3, CACNG3, CDC40, RTN4, FMN2, PIK3C2B, VWA5B1, PPP2R2B, REEP3, RABL3, PDSS2, NAV1, KCNIP4, NAV2, ELAPOR1, DDX20, NTRK2, ASTN2, CTNNA2, MRPS27, TCOF1, PRMT8, ANKRD11, SDCCAG8, PELI1, GPR158, XKR6, RGP1, TMOD3, ABCB9, SLC6A7, RABGAP1, TNR, HTT, DNAAF11, MAP1B, GRIN2B, PKNOX2, SGSM3, EIF4G3, PITPNM2, SPATS2L, DST, PDE1A, PDE4D, DKK3, ANKS1B, CTNND2, PDE8B, PLEKHA6, ADORA1, ELMO1, SIRT5, IGIP, RIMBP2, KCNQ5, KCNMA1, ADGRB3, GOLT1A, TMEM71, NEMP2, NFIB, CCDC107, CHN1, HECW2, RAPGEF4, ROBO2, RAPGEF2, ASAP1, DAB2IP, DLGAP1, GPM6A, LDB2, ENOX1, SORBS1, ZNF704, NELL2, ARSI, PRDM2, SIPA1L1, MACF1, HIVEP2, FAM13B, MKLN1, GBA2, SV2B, ITPR1, NCAM1, CMYA5, PSMA5, DGKI, TPM2, INKA2, SIL1, TTLL11, ZNF706, CNTN2, BBX, MYT1L, OPCML, CHRM3, OSBPL3, STXBP5, RBFOX1, EML6, ROCK2, ZSCAN30, NEDD4L, PKD2L2, PRKACB, PHF20L1, GARNL3, NDUFB4, MYOG, RBFOX2, CTHRC1, ATP2B2, RALGPS1, STAT1, SPG7, CSMD1, LSAMP, NCDN, BAALC, SREBF1, FXYD6, DPYS, SERGEF, GAS7, SIT1, GALNT2, MAP2, TLN1, SEC16B, TCF4, IPO9, ETV5, SORBS2, GTF2E1, RASAL2, TRERF1, DSCAML1, SAMD13, RGS7, CSMD2, NOL7, CACNA1E, SPAG8, SOBP, PSMD6, PPM1L, TOM1L2, DCLK1, TMEM64, RFX3, RERE, CTDSPL, RAP1A, AK5, RBBP5, ALG9, ANK2, SUMF1, ANK3, CCDC14, TANC2, PHACTR1, GRIN2A, FHIP2A, TRIO, DIP2C, STRBP, TMEM81, MICAL2, GSDME, TFAP2E, NECAB1, SCN8A, CMKLR1, PPARG, CREB3, CTNNA1, LIMCH1, THRB, ADSL, OPN3, MAP7, TNRC6B, CACNA1D, BMP8A, PHACTR3, TMOD2, ATRNL1, FOXO3, PSRC1, MYBPHL, ABLIM1, MYO5C, KALRN, CSRNP3, ASTN1, GLP2R, MEF2C, ST7, CLSPN, SORL1, TMEM8B, WDR64, SH3GL2, GABBR2, MAPRE2, FGF12, SYN2, PTK2, SERP2, LARGE1, SPAG1, KCND3, NUAK1, FMNL2, NFASC, KCNQ3, MYO5A, WASF1, ZBTB16, HGD, NLK, GABRB3, PRICKLE2, ATXN1, APAF1, SSBP3, DGKG, LEO1, FAP, MRTFA, CAMK4, PPP2R1B, SPTBN1, SMYD3, DHRS7C, SLC8A1, RANBP9, CELSR2, ITGBL1, RCVRN, TRUB1, CA9, MLLT3, NTM, CHI3L1, TTC7B, HECW1, NRXN3

Column: 41467_2021_24243_MOESM11_ESM.xlsx-FigS4_NeuN--Expression_levels_for_supe-FIRE-associated_genes_NeuN-
Genes (290): SLAIN1, EFCAB5, TOP1, ARID1A, MUSK, MYO18A, SAV1, MED13L, CHD7, SREBF1, NEO1, ZNF536, MAP7, ATL1, RASSF8, PSD2, PGF, FYN, SLC44A1, QTMAN, DNM3, PSMG4, EDIL3, MLH3, CLMN, MAP4K5, PLEKHA6, MSI2, ZNF397, AMFR, KLHDC8A, PRKCA, ATPAF2, REV3L, MACF1, GNAQ, DRC3, SGSM3, FCHSD2, FOS, KIF6, TTLL7, VPS45, CDKL1, TMTC2, RPL23A, PHYHIPL, RAD51B, RTN4, SAMD13, TRAF4, KIF1B, NTNG2, SPTBN1, BMP8A, ADD3, FAM89A, TNRC6B, TMCC2, MAGI2, ELMO1, PIGV, BHLHE41, SEMA6A, ITPR2, TAOK1, RALGPS1, IFIT5, PRKACB, ERI3, DSCAML1, SLCO3A1, MAPRE2, PROX2, FAM217B, FRMD5, DMAP1, RHOBTB1, MBNL1, CADM1, LGALSL, TOM1L2, CTNND2, CAPN9, NFASC, SYNGR2, NTM, PDE4B, BORCS5, RNF220, NRG2, ADGRL3, FXYD2, AFMID, NPAS3, NIN, DENND1A, TSEN15, SIL1, ZHX3, RGL1, PPP2R1B, CSRP1, TRPS1, FAM13C, PTN, ARMS2, TNRC6C, NEK9, TRIL, HTRA1, SNX9, DNASE2B, DNAJC6, PLCL1, SGIP1, TMC8, LPAR1, TJP1, AFTPH, FAM13B, UBE4B, ZC2HC1C, RERE, MRTFA, CACNA2D1, PELI1, FLOT2, PLEKHA1, NEMP2, DLG2, EIF2B2, FUT8, ALG9, SIK3, ANK2, SPOCK3, NUAK2, RBBP5, ROBO1, PIK3C2B, PACRG, NLK, MFSD6, SLC22A23, FXYD6, AKAP6, RAPGEF5, ZBTB20, KLF7, MXI1, CHRAC1, HINT3, CREB5, SSH2, MAP4K4, FGFR2, MED27, ZNF608, PRPF40A, TCF4, LIPA, GARNL3, SYCP2, HNRNPA0, CDH26, SHISA4, TRAF3IP2, LRP6, CSMD2, NFIB, RAI1, PPP2R2B, RAB34, SCEL, DTHD1, ST18, IPO9, KCNJ2, NEK8, SGK1, JDP2, BOLL, PIPOX, TMC6, NCOA7, LIMCH1, IQCK, ZFHX4, IGF1R, KCNJ16, ARAP2, ATXN1, DLG1, ERAL1, NRXN1, NAV1, SPOCK1, UNC5C, SPAG9, NFIA, DTNA, TANC2, ZNF280D, TTC28, TOB1, TTC13, NTRK2, ANK3, MKLN1, FMNL2, QKI, ZNF704, PTPRD, MOB3B, ENOX1, PLXDC2, CGNL1, MANSC1, KISS1, ANKRD40CL, METTL13, DOCK4, ZSCAN30, RPS6KL1, APBB2, ALCAM, LSAMP, CTNNA1, TK1, SIK2, DLST, SSPN, PLCG1, GNAO1, BTBD16, SERTAD2, DST, NCAM1, GRM3, TTC7B, DIP2B, THEMIS, TMEM81, PTK2, RAB4A, PHACTR3, ADSL, IGIP, GOLT1A, DAAM2, ACYP1, TRMT11, ARV1, DHRS13, PURA, MITF, SPRED1, DGKI, TUBB2B, DUSP16, ZSWIM6, PROCA1, PIP4K2A, ARMC2, MAML2, ZNF277, TNIK, DOCK10, CH25H, NAB1, PKD2L2, PTPRK, CNTN2, DIP2C, TCF12, ZDHHC18, DSTYK, RHOU, EML6, FOXO3, CYSTM1, SLC2A8, LEPR, OLIG1, PHF12, ZEB2, DICER1, SYNJ2, TMED10

Column: 41467_2021_24243_MOESM7_ESM.xlsx-genes-Genes_assigned_to_hypo-_and_hyper-acetylated_peaks_in_AD
Caption: referred to as NeuN+ hypo- and NeuN− hyperacetylated genes, respectively, Fig. 3c, Supplementary Data **5**  Supplementary Data 5
Genes (361): ADGRB1, SIL1, KCNK6, CAPN5, MSRA, SOWAHC, SHROOM3, RNF103-CHMP3, C1orf115, IGF2R, EVL, OR5B21, VEGFA, FOXF2, ZNF519, SART3, USP19, SLC22A1, RUBCN, PAH, C11orf91, GFOD1, NOVA2, ADAT2, RBPJ, ZRANB3, CCN4, KLHDC8B, NALCN, GUSB, SPATA31C2, NT5M, ZDHHC7, NPHP3, PITPNM3, SLC25A18, TMC5, RAPH1, LGALS9, GAK, NAV3, VLDLR, TXNRD3, TUB, TMEM59, GNAO1, TMOD2, JAKMIP1, NUDT10, CYRIA, L3MBTL3, TMEM178A, MSANTD2, CHRM3, NRN1, PIK3C2G, CTNNA1, TMEM126B, FAM3C, PAK1, RTCA, MYO5C, FBXO5, LYSMD2, FAM180B, CHN1, SNX10, GDF3, PSTPIP1, FHL1, ASCL1, MYOF, MICAL2, OPTN, GPR20, ITGB5, VILL, R3HDM1, DPYS, MAP2K3, CELF2, GOLGA8M, CRTAM, CNTN4, ATL2, PLD6, FMN1, PRKAB1, HSP90AB1, KCNMA1, SRSF4, DPP4, ARHGAP26, TGM6, PTPN11, S1PR3, GLI3, ABHD14A-ACY1, OR2T3, MATN2, CCND1, PEMT, R3HDM2, SPRED2, NDUFS7, DHRS11, MAGED4B, HSPB8, CEP41, AFF3, CLEC3B, CELF1, NRGN, RGS7, ZXDC, MINDY1, PRKCE, MMP17, CAB39, KCNK9, SHPK, TIMCC, SCN8A, SORBS2, MAPK7, KCNQ3, SIPA1L3, THRB, SHMT1, GABRA4, DGKQ, USP22, C3orf18, LAMB3, FYTTD1, EPHB1, HRH2, HERC2, KCNJ15, EHMT1, DLG5, SSBP2, INHBC, ZNF705A, VENTX, GRM7, TRIB2, SYNE1, CRB2, TUBA1C, GATB, SND1, CLEC4A, BICDL1, GGNBP2, CD8B2, CITED2, ADAMTS9, PEX3, DLGAP3, TASOR, FBXO4, UROC1, TTC21B, SETBP1, PRDM2, ANKRD6, CACNB1, C11orf87, FAM117B, HECA, PGBD5, HSD17B12, ANKS1B, ARHGEF3, CDC25B, CACNG3, CBLN2, KPNA4, RAD18, PSD3, UBASH3B, PABPC1L2B, LMBR1, OAS3, TCEANC2, SRGAP3, COPS2, AFAP1, B3GNT6, NFKBIE, TMEM158, RPH3A, COPS3, PLXNA1, HEMK1, SEPTIN10, DPP6, MCU, SNX4, SYNPR, PDIA6, SYT1, CLSTN1, PRAP1, CLU, ARC, BTBD7, SPEF1, PTPRE, ULK1, CAMK1D, TLR3, NEDD4L, ZBTB18, GRIN2A, PCBP4, FXYD6, HPCAL1, ATP8A2, FOXS1, C6, AKAP10, RABGAP1L, ACY1, CDCP2, BSN, KCNH3, IDUA, CHL1, ASAH1, SLIT1, CALY, MYO5A, CCDC144A, ETV6, SLC2A3, APBA2, LAT, EIPR1, CIMIP7, SHANK2, HIVEP1, ABTB1, CDC42SE1, GLI1, CLRN3, ETV5, PCGF3, RAB3GAP1, CYP2E1, DLG2, GABRB1, CADM1, BMPR1A, DUSP6, SNRPG, TMSB4X, CNR1, PRKACG, CPLX1, PPP1R12A, SLC35B2, LCMT1, TMEM175, SPRY2, CTIF, RNF103, ABHD14B, ARNT, SEC24D, KLHL3, ARID5B, TSPAN3, ACSM2A, MAN2A1, NCALD, PTPMT1, SHISA2, WDR87, KDM1A, CTNNBIP1, CCDC149, CTDSPL, KIF5C, FICD, CENPB, MYT1L, IRS2, PLCD1, SPIN1, TRIO, SMIM20, VOPP1, SLC4A8, KMT2D, NALF1, CNRIP1, APEH, POU6F2, FGF12, DUSP15, PLEKHF2, DUSP4, OGT, PRUNE1, RGS6, ADGRD1, SCARA3, ATP2B2, CTNS, UNC79, RMP64, RNF150, UTF1, GPM6A, NDUFS3, PRAMEF10, NDRG1, CCDC71, C1QTNF4, GRIA2, TACC2, TUBA1A, ABHD14A, PIK3CD, KALRN, HIVEP2, SPRY1, MAP7D3, LAMB2, LUZP1, GRM5, XPO6, ARK2C, RNF32, SVOP, HEXB, KCNMB4, NUDT4, MRPL42, KBTBD4, PTK2, APAF1, LY86, DLGAP1, DAB1, AGK, GPRASP2, UBR5, GABPB2, ADGRA1, SBNO2, AP5S1, PTPN2, GFRA2, ADD2, ENC1, IL6, RAI1, NR2F1

Column: 41467_2021_24243_MOESM7_ESM.xlsx-genes-Unnamed_1
Caption: referred to as NeuN+ hypo- and NeuN− hyperacetylated genes, respectively, Fig. 3c, Supplementary Data **5**  Supplementary Data 5
Genes (72): AP2A2, CHST12, DYNC2I2, CHLSN, DGCR6L, GPR146, RTP2, CDK9, COL6A2, EIF3B, MAD1L1, NAPG, GPSM1, LRRC45, RER1, NXPH4, SH2D3C, NUDT1, COL20A1, RECQL4, CALM1, MUC5B, LRP1, PTRH1, TTC7B, GPT, ST6GALNAC4, BIRC7, SAMD4A, BAIAP2, PKN3, SLC33A2, MOB2, ACTN1, BRSK2, NKAIN4, MUC5AC, LRRC14, CCDC57, FTCD, THRA, DPP3, PTCH1, R3HDM2, LRRC24, GLE1, CFAP157, NIBAN2, PEX10, SST, MRM2, ZNF251, ACTG1, ZNF74, RAC3, SNU13, PPP1R16A, RTN4R, SNX8, C8orf82, URM1, ASPSCR1, ARHGAP39, PELI3, RBM4B, DIP2A, GPHRA, TTC16, ZER1, B3GNT7, INTS1, MORN1

Column: 41467_2021_24243_MOESM7_ESM.xlsx-genes-Unnamed_2
Caption: referred to as NeuN+ hypo- and NeuN− hyperacetylated genes, respectively, Fig. 3c, Supplementary Data **5**  Supplementary Data 5
Genes (135): IKBKE, BLCAP, KAT5, SRGAP2, IL1RN, FBXO9, ADORA1, RCE1, PDS5B, WBP1, ZFHX4, KIF1B, HP1BP3, DRAP1, C7orf33, DNM1L, LHPP, LONP2, CTNNA1, REV3L, IBTK, MINDY1, ANKRD11, PARP9, ABCC11, PLEKHB1, RPL9, CSMD1, C11orf68, ERRFI1, FAM24A, MBNL2, PIP5K1A, KCP, ITGAM, USP32, KIF3C, SAMD3, CLEC2D, PRDM7, PRTFDC1, CILK1, BDH1, SPDYE2, RBPJ, PAX8, KDM5B, KDM7A, VSIG10, LRP3, NKD2, HES6, CLPB, BCAS3, MYOZ1, HADHA, CXXC5, CEP85L, MGAT5, HEY1, ZEB1, PC, RNF121, CPEB4, CUL1, DMRT2, OR5B21, LIAS, NUMA1, INO80B, PEBP1, C1orf56, N4BP1, LEMD1, SSBP1, SLC7A10, POLA2, CCDC136, PIGZ, ADCK2, WNT5B, FCHSD2, RNASEH2C, IL18BP, DENND2A, PSD3, TCF4, B3GNT5, ISLR2, SIL1, MYOG, ELK4, CADM1, SEMA6C, COX7A2, KLF3, RERE, MATR3, OR2K2, RLF, SYT12, DALRD3, PER2, DOCK8, PRUNE1, CDH15, PPT1, RELT, LAMTOR1, SART1, PTPN7, MEPE, HMG20A, SLC6A19, SHANK2, NPEPPS, ZNRF2, VRK2, C10orf90, NRXN1, BNIPL, TTL, IRF2, EHBP1, DTNA, DEFB108B, LRTOMT, POLR2J3, NDUFAF3, PACS1, PSD4, PIK3CD, VPS72, PHF3, WDR6

Column: 41467_2021_24243_MOESM7_ESM.xlsx-genes-Unnamed_3
Caption: referred to as NeuN+ hypo- and NeuN− hyperacetylated genes, respectively, Fig. 3c, Supplementary Data **5**  Supplementary Data 5
Genes (544): SLC49A3, SEMA4B, SH3BP2, GSG1L, PIM3, NDST1, ZDHHC11, NIBAN2, PPP6R2, SDHB, CATSPER1, COL6A1, MAN1C1, ACSBG1, NECAB3, SYVN1, RPL27, PKN3, SLC6A19, SOX10, VPS51, TRAPPC9, SAP25, RTN4, NAT9, CXXC5, SLC9A3, TMEM62, EXD3, TASOR2, XPO6, ATP11A, MAP4K4, FOXO1, PCSK6, GIPC1, BRF1, STUB1, ADGRB2, TM2D3, SNX1, MAEA, ZNF664, HAGH, FGFR3, LGALS9, CATSPER2, ATG2A, PEAK1, SAMHD1, ITGB4, LETMD1, PPP1CA, PITPNM1, OTUB1, UVSSA, GLE1, CYTH1, MICAL3, EHMT1, ST6GALNAC4, CCDC183, ABCA2, STRC, DYNC2I2, FAM20C, ATP5PO, WDR4, PIK3R1, C8G, ADCY4, KRT74, ANKMY1, SART1, TFDP1, LTB4R, BBS1, POLR2F, NFATC1, GALK1, DEFB136, CCSAP, ANAPC16, SRCIN1, SLC25A45, PTGES3L-AARSD1, NFASC, MYRF, EHD1, TPSD1, C4A, CDNF, ZNF707, LAMC3, UBAP2L, ARHGDIG, LGI4, ARHGAP23, AJM1, NRXN2, MKRN1, PTDSS2, MAST3, AGFG2, GMPPA, CDH20, BBLN, AKR1C2, ASIC4, PNPLA7, TRPM2, NOXO1, SRSF4, TTYH3, MGAT4B, LRRC25, WSB1, TALDO1, SOX11, SCGB1A1, SPOUT1, MUS81, NOP14, HSPA14, HPN, CASZ1, LLGL2, GRK1, MAPK12, RTEL1, MRPL12, KIAA0930, SLC25A10, RNF220, ETV5, WBP2, PADI1, MTFR1L, NUP85, HIP1, EPB42, IDH3A, GTF2I, SEC11C, CHRAC1, HGH1, OVOL1, ZDHHC12, ZNF76, GRK4, MVB12B, COL26A1, FTH1, RALGPS1, QRICH2, DSTYK, RPS19BP1, POLA2, RHOU, USP39, MAPK15, TRAF1, INTS1, SLC5A3, ACTB, GMEB2, YWHAG, ADGRL1, TIGD5, NDRG1, C4B, EEF1D, CROCC, ALDH4A1, ZNF691, RGS3, PLEKHM1, IL12RB1, PHC2, ABCG1, C10orf90, SNX8, BAIAP2L2, ABCB9, GLI4, NR4A1, CHIT1, DPH7, PXDC1, ALDH1A2, PTK2, DIP2C, CPLX1, INPP5A, QKI, PRSS41, CBL, MAMDC4, FBXO24, SPATA13, SDHA, PHRF1, SREBF2, TTC34, STAG3, ANGPTL2, ASPNAT, CYP2W1, SIK3, EEIG1, CLIP2, ARHGEF16, PYCR3, EIF3L, SHQ1, CIB1, TIMP2, ACAD10, TBP, VAT1, GRIK3, LRRC14, RABL6, DIPK1B, LRRC37A, PLXNB2, FAU, NME5, DEF6, C20orf144, FGFRL1, CCDC57, SULT1A1, RPL3, FADS2, MPC1, RHBDF2, PSTPIP1, FRMD5, ARHGEF37, KYAT1, GSDMD, FANK1, IQCE, NFIC, TEN1, PGPEP1, GNG7, TPSB2, SZRD1, HM13, WASF2, ZFP90, KCNK9, SNX32, MCF2L, GRB10, SIK1, MYL5, SCYL1, TMEM184A, HRAS, SUN1, RPL23, SEPTIN9, SQSTM1, FPGS, DPP3, TNS1, GPRC5B, MAN1B1, CHTF18, MBNL2, USP4, ZNF532, KLHL26, RAB40C, RASSF7, UBR1, FAM107B, FBXW5, PPARD, GFUS, SLC19A1, THOP1, SDCCAG8, CRTC1, MVK, BEST1, PELI3, ZSCAN21, MIDN, TCIRG1, C3orf62, NHP2, NSD2, TRIM29, SKI, EHBP1L1, CIZ1, CDK2AP2, IQANK1, MCAM, SF3B2, LRRC56, ABCA8, RHPN1, CBFA2T2, GNB2, CLIC3, SLC38A12, MSLN, ACTG1, RPUSD1, LEMD2, PTGES3L, FANCE, MICALL2, EFEMP2, AGO2, KCNK7, CIDEB, GFER, FEN1, ELL, NCOR2, PC, RNPEPL1, GPC2, GDPGP1, DRD4, TMEM141, HSF1, SRARP, SH2D3C, SMCP, EPS8L2, TANGO6, FXYD1, CFAP65, JMJD8, PRPSAP1, SLC22A23, FRMD8, SUMO2, RAB4A, KRT8, MROH1, GAS6, TM7SF2, CTDSPL2, MORF4L1, CIAO3, SGTA, DUSP22, GSE1, CDC42BPG, RPS6KB2, PCBP3, TMEM80, MAP3K11, ATP5F1D, PHPT1, DPF2, DAAM2, EXOC3, CCDC200, CNDP1, IDUA, CFAP100, ARHGEF7, DPP7, OAZ2, IRAK1, ACSS1, DNAH17, NCR2, TRIM73, CTSE, CYP26B1, RNASEH2C, TJP1, CCDC78, CHKB, RASA3, ZNF354B, WDR24, BOP1, MAPK11, ANTKMT, DYSF, PSMG3, GLCE, ANO9, CFL1, ITGAE, PSMB1, RAB3IL1, RELA, ZBTB18, ADD1, SLC75A1, PCBD1, CTBP1, EIF3B, RNH1, TRIM4, UQCC2, TBC1D10C, PUF60, CAMKMT, MED24, IP6K1, PREPL, PCSK7, MAPK8IP2, PFKL, CDK9, ENDOG, C8orf82, NOTCH2, RUNDC1, DBN1, TRAF7, CERCAM, ZNF623, CARNS1, ZSCAN20, SLC41A1, COPS3, HS1BP3, FERMT3, NDUFV3, LPIN1, SEMA3B, THRA, SLC29A3, TMC6, LMNTD2, RNF130, STIP1, LSMEM2, EPHB4, TBC1D9B, KAT5, PHYHD1, ENTR1, NOTUM, FDX1, TRUB2, NCKIPSD, SUSD6, ACOX1, MBLAC1, PTS, RAB26, FAM234A, MAD1L1, RECQL4, DSCAML1, TPSG1, PLA2G6, LRRC24, CTBP2, AHRR, TMC8, GFRA4, TTYH2, PRDM16, COPS9, FAM193A, CCDC13, SEC16A, BIN2, LRFN4, B4GALNT4, PLPP3, TTBK2, AK1, CLUL1, SLC9D1, CYP11B1, NOTCH1, EFR3B, IFI35, ADAMTS14, ATP5ME, DNM1, TACC3, NUP188, CSNK1A1, GRTP1, PPFIBP2, REX1BD, DMAP1, PRKAR1B, FUOM, SYNGR3, CNOT6, MRPL49, ARL6IP4, ERBIN, MICALL1, DEAF1, DEFB135, PACSIN1, NCAM1, CRLF1, CBARP, CDK19, PANK2, LRCH4, MRPS6, ASS1, HMBS, DNAAF5, ZC3H3, COX8A, GET4, C11orf86, OGFOD2, COQ4, LTBP3, CPSF4, DPYSL5, FADS3, MACROD1, FAM53A, CAPN12, CIRBP, OTUD7A, TMEM258, NTMT1, GLUL, MRPL34, PDGFA, HAGHL, RFLNA, DET1, CKMT1B, KCNQ2, SNAPC4, COL23A1, TVP23B

Column: 41467_2021_24243_MOESM9_ESM.xlsx-SCZ_and_BD_risk_genes-SCZ_and_BD_risk_genes_identified_by_Glu-_and_GABA-H-MAGMA
Caption: H-MAGMA maps by integrating Glu- and GABA-enhancers with NeuN+ Hi–C data, respectively (“Methods”), obtaining **7**  Supplementary Data 7
Genes (746): TMEM127, ARID5B, EPSTI1, IQCK, FRMD5, GPR153, MTRFR, CFAP251, LRP1, SPAG11B, SNORC, INPP5D, SH3GL3, SPCS3, KLHDC3, OPCML, TWF2, FGFBP3, NAA40, SLC6A9, PROX1, KCNN3, GLYCTK, CCAR1, SHISA9, ARC, NAA38, NPHP3, HAPLN3, TXN, DYNC1LI2, SPECC1, CYCS, TMEM52, LINGO1, NIP7, TCTN3, NEUROD2, BDNF, CNIH3, ARRDC1, NFASC, NAGA, NISCH, GTPBP2, SPPL3, MUS81, ZNF215, SNX32, SATB2, GLG1, KCNIP1, ACVR2A, ITCH, RAB27B, PEX5L, PPP1R1A, RTN1, CABP1, NGEF, DNAH1, RPGRIP1L, ZC3H7B, PCDH9, GARIN6, TBR1, ALMS1, SPOCK2, MACROD2, PDF, SYNCRIP, HS6ST3, NPEPL1, ASTN1, UBR1, CPNE8, LONRF1, MAD1L1, RAVER2, TARBP1, CSTPP1, TOX, EIF5, SKI, PTCRA, ATF4, SPATA31H1, RTKN2, NAB2, CA11, BRINP1, ZFYVE21, CACNA1G, ROPN1, FEZ2, MAPT, PARN, FAM135B, ZNF354C, DHX35, KIAA1143, KCNA10, SLC7A10, ITPRIP, PTPRR, SYNE1, NEU2, MYOT, ARK2N, GLB1L3, BAG5, BRD8, DGKZ, ALG10B, RAMP1, TBC1D5, KCNB1, HSBP1L1, SIAE, YTHDF2, CPD, LRRC73, CDK5R1, PARK7, CACNA1S, MINDY1, ZNF341, CXXC5, RRP36, BCO2, LMF2, C2orf80, YRDC, CRHR1, KLF10, EPHA10, TFDP1, MAPK12, CYRIB, HHIPL1, DOC2A, ZDHHC2, NFE2L1, KCNT2, SLC32A1, CAPN3, PSME4, THUMPD2, LMNB1, ADGRB3, ALG8, UNC79, KDF1, CIT, ACD, PRPSAP2, PLEKHA2, USH1C, RTN4RL2, EFCAB10, GRIA1, PYDC2, FURIN, SORCS3, PPM1L, KIF22, INPP4B, PRKAB1, PLEKHM1, ZMYND11, RETREG1, TJAP1, CILP2, IDH1, HPS1, COX6A1, EPHB2, KLHL32, PIGZ, ABCC5, ACE, IFT81, SLC17A8, ANKS1B, GLIS2, SCARB1, MRPL58, GGT1, PSMD6, ARRDC3, ZBTB7B, AGBL4, LDB1, HACD1, NCDN, KCNJ3, OGFOD2, IREB2, ABHD14A-ACY1, PHF3, DPYSL5, IBTK, CCDC14, DOT1L, CCDC15, BABAM2, RBFA, KCNQ5, VRK2, GNB2, GADD45GIP1, RARB, SZT2, TCAP, BEND6, GIT2, DYTN, GOLGA4, NRIP1, SBNO1, SLURP1, MED30, IFNGR2, LRRC4, TMEM200B, UTP4, COG8, OTOG, MBD5, DIABLO, ME1, NUP85, BNC1, UBE2Z, PTPRU, SPATS2L, ABCC10, IL11RA, MAP2K4, NOVA1, ESAM, SPINDOC, NPTX1, SCAMP4, PAIP2, PKP4, PPP1CB, SNTB2, RNF144A, SHPRH, KLF6, XPO5, COL8A2, DVL2, CEP128, MEA1, DCLK3, RASAL2, TRAPPC1, HECW2, ZNF395, SLC10A4, RBKS, PSEN1, STRN, PLCG1, SLK, DGKH, CCR1, QTMAN, WARS1, STARD3, ANKRD18A, CROT, PCDH8, NCAN, LCN1, CPEB1, TRIM35, GANC, RTL1, MYH13, TIPE3, ATP6V1C1, AHCY, NSUN6, CENPM, POLE, BACH2, CAMKK2, DAZL, TCF4, PPM1F, SLC66A3, NPAS3, POM121, RNF220, PSMD9, ADAMTSL3, THAP11, PDIA3, CACNB2, NDUFA13, COL6A6, XRCC6, ANKRD36C, FMN2, PDZRN4, SUN2, ZEB2, PCDHA5, CCDC85B, SEC14L2, PSMB2, ZNF264, ATP8B2, FTCDNL1, NFIL3, GLB1L2, XRCC3, MSH6, ERRFI1, ATPAF2, PNMT, TRPC4, CETN3, CCDC85C, HTR1E, STAM2, MYO5C, UBE3D, DCP1B, MRTFA, AKIRIN1, ACTBL2, PARD6A, TEX14, PITPNM2, NDST3, KLF13, GABRA1, CTCF, PPDPF, CALHM1, BRD1, SLC16A10, TMEM120B, RAB28, PAH, EIF4G3, RBM26, EXT1, SLCO4A1, TSPAN16, SATB1, MYO1E, GABRB1, SCG3, RPA1, ZDHHC8, TINAGL1, KATNB1, CATSPERZ, EMCN, GMIP, MRPL33, DST, USP42, TPPP3, ELAC2, FHOD1, MDGA2, KIF2A, CDC42BPB, ACYP2, MAFK, PTPRF, CTDP1, CACNA1C, KCNT1, RPL37A, TLCD2, RAD51C, DHRS7, PTPRT, B3GAT1, FOXP1, SACK1F, DNAJC27, EGR4, ATP2A2, LAPTM5, BCL6B, SERPINI1, OTOA, RERE, RASGRP4, WDR6, MARK2, ITGAE, MTF1, BHLHE22, FAM120A, JMJD1C, ARHGAP40, CNTN2, CCDC92, MUC5AC, JKAMP, PLK5, ANGPTL2, INKA2, SOX5, SYN3, RGPD4, ORC4, MOCS1, PJA2, PIK3R4, JAZF1, SLF1, NEK1, PBRM1, TBC1D19, DNAJC18, MAJIN, LRRTM2, HNRNPA0, STMN4, HOMER1, PBX1, RILPL2, DPF1, SOSTDC1, POU6F2, NACA, DNAJC15, IL17REL, RPTOR, BPNT2, GATAD2B, RGS7BP, SIPA1L3, ERCC3, ZCCHC14, FOXO3, SMDT1, TMEM53, CHST1, CMTM2, SLC6A11, SMIM12, KALRN, RTN4R, SCN4A, SAMD3, FKBP2, GRAP2, BUB1B, OSBPL3, NRGN, MDK, AMBRA1, EID1, ACHE, PLXNA4, ADRA1A, UBALD1, NMRK1, TSHZ3, DGUOK, SLC35E2B, ARL6IP4, PTGIS, HCN1, PARP8, RABGAP1L, KRTAP5-11, ATP2B2, PPP2R3A, COA8, ZER1, INTS1, GRIN2A, ANKRD66, GATAD2A, MATN4, FIBP, ANKRD39, PCDH7, CHEK2, FMN1, KLF16, RCOR1, ABCB9, TYW1, MARK3, ARFGAP2, SIPA1L1, PSTPIP1, BTBD16, KIF21B, SGCD, DPYSL3, ZSCAN1, PPP1R16B, HTR4, SEC13, MRFAP1L1, LY6D, C12orf76, LOC102724197, TAOK3, CIAO1, IZUMO1, SLC12A2, ARL14EP, PARD3, CKB, DIRAS1, TRIP6, MED8, FOXI1, KDM4A, NUDCD1, ERBB2, KCNS1, LRP4, ASAH1, TSPAN3, TSNARE1, SLC8A1, SSRP1, CLCN3, DRC10, ATXN7, CUL9, ZBTB14, RANGAP1, SFXN5, MAP3K9, SCN1A, DDOST, SERPINB6, ANKS6, CCSER1, VLDLR, PAXIP1, LRRC37A, SHB, ANK2, PARP1, KHK, ERI1, KANSL1, CDK2AP1, WWP2, RAB11FIP5, TXNL4A, CCDC62, USP31, SNAPIN, SHLD2, CPNE4, PTK2B, SSBP2, STARD9, CBLN1, LRP12, MYO16, ADO, DNAAF11, NDFIP2, ZMYM1, APAF1, CCN6, REPS1, GREM2, STAT6, NSD3, IGSF9B, MAPK8IP1, RTP2, FBXO41, NRDE2, NDRG4, TEKT2, ACTR10, KMT2A, MED27, LMAN1L, SKOR1, SERF1A, KLC1, TRDN, NRG3, CTNNA1, PRXL2B, GABBR2, CYLD, CDK14, CREBRF, DNAH7, SMIM2, PCSK1, ZNF580, OR9Q1, METTL21A, RCOR2, POLR1D, AK1, ADSL, JAM3, PLCB2, TTBK2, CBX6, FBXO16, HAUS5, TLN2, TWSG1, PACSIN2, HEPACAM, CFAP57, ZNRF3, KCNIP2, IDUA, ZNF365, GDAP2, MZF1, SHISA4, CACNA1A, ELL, MAPKAP1, ADGRB1, PHKG1, QPCT, PPP1R1B, EHD1, COX7A1, YJEFN3, TMEM232, OR10D3, KIF15, SNCA, ELAVL4, ANK3, MRPL47, SPATS2, NFX1, HTR5A, SRPK2, DNAAF8, YPEL1, CCNH, PLCL2, CCDC24, NADK, FUCA1, RAI1, REXO1, GALNT10, MAMSTR, DDX59, RELT, PRKD1, DENND4B, PIM3, USP13, TOPBP1, CEP170, DDB2, SPTBN1, SERGEF, NKAIN2, NRP1, RUNX1T1, AGAP1, SH2D4B, AAGAB, RAD23A, EML6, LYNX1, DESI1, TSPAN18, EIF4E3, KCNH3, ADIPOR2, RORA, ZNF518B, DYNLRB1, CARMIL2, MOV10, MRPS30, MTFP1, DPYD, CTSK, SLC7A2, ITM2B, ANTXR2, RPS6KC1, RGS6, SND1, MGRN1, RBBP5, CACNA1I, SLC25A12, THRB, EPHA5, ZMAT2, FBXL2, ELOVL3, TIMM17A, TFAP2E, CALD1, TRIM54, PCGF5, SLC43A1, KCNMB4, TNFAIP8, COQ5, FBXL17, TMEM161A, GABRA5, NCAPH2, PRSS35, ATG2A, GALNT13, EMX1, BTRC, CYP2U1, MYO1D, CNTROB, KIAA0586, PHETA2, MRC1, KCNJ9, HIP1R, MST1R, B9D1, TRPM7, VSIG2, TANK, CFAP74, OLFM3, TRMT61A, SEC16B
